Paper: PMC10949968
Source: Rummagene, which extracts columns of genes from supplementary tables. Genes are given as human symbols even where the study used another organism, and not in the table's order.

Column: v319.xml-Table_2-Unnamed_0
Genes (7): ACTN4, CPLX1, EPHX4, NRN1, RPH3A, SGTB, SH3GL1

Column: v319.xml-Table_3-Unnamed_0
Genes (8): ACTN4, CPLX1, EPHX4, NRN1, RPH3A, SGTB, SH3GL1, UBA1
